Paper: PMC8346020
Source: Rummagene, which extracts columns of genes from supplementary tables. Genes are given as human symbols even where the study used another organism, and not in the table's order.

Column: DataSheet_1.docx-0-Parameter
Caption: IL-17A were detected and displayed a similar level between ECRSwNP and NECRSwNP groups ( **Supplementary Table 1**)  Click here for additional data file
Genes (5): IL10, IL17A, IL2, IL4, IL6
